Paper: PMC1853105
Source: Rummagene, which extracts columns of genes from supplementary tables. Genes are given as human symbols even where the study used another organism, and not in the table's order.

Column: 1471-2156-8-10.nxml--Gene_Cluster
Caption: We first focused on the first of the two research questions: **1**  Nicotine dependent vs control comparisonsCNTN6LRRN1SEMA3CCSMD1aCSMD1bPTPRDLRRN6C$CDH13SIPA1L2PDE4DPDE1CPRKG1aPRKG1bELMO1MICALCLIMPACT*GRM7GPR154*HRH4*NFIBKCNQ3*SLC9A9XKR5*ABCC4PTHB1ACTN2OC90*HHLA1*DEFB1*FGF14A2BP1OSBPL1A
Genes (19): GRM7, SLC9A9, NFIB, LRRN1, ABCC4, CNTN6, MICAL2, BBS9, PDE1C, ELMO1, RBFOX1, SEMA3C, PDE4D, PTPRD, FGF14, OSBPL1A, CDH13, ACTN2, SIPA1L2
